Paper: PMC11886948
Gene lists read by software from the paper's tables and supplementary files (Rummagene). Names were converted to human gene symbols, whatever the organism studied; row order is not kept.

Column: BJH-206-954-s001.docx-0-Gene
Genes (90): IFNG CCL23 CCL3 LAMP3 PDCD1 LAG3 KDR CD40 PDCD1LG2 CXCL13 CD4 FGF2 IL5 IL33 NOS3 TNFSF14 CSF1 IL7 CCL19 GZMB MMP12 TNFRSF12A TNFSF12 CD274 CD28 TNFRSF4 ARG1 ANGPT2 CA9 TNFSF10 CD244 CCL7 GZMA ADA IL13 TNF CD40LG PTN IL2 CASP8 CD5 LGALS1 CXCL10 LGALS9 IL4 CXCL9 HGF ANGPT1 EGF CCL8 MUC16 IL10 ADGRG1 CXCL11 CD8A CD70 IL12RB1 HMOX1 MMP7 IL1A CCL4 CXCL5 VEGFA IL6 TNFRSF21 FASLG CX3CL1 CD27 TNFRSF9 KLRD1 CXCL12 PDGFB IL15 TGFB1 CRTAM CCL20 CCL17 CXCL8 DCN GZMH CD83 CXCL1 CCL2 CCL13 PGF NCR1 TEK KIR3DL1 ICOSLG IL18
